Paper: PMC7674088
Source: Rummagene, which extracts columns of genes from supplementary tables. Genes are given as human symbols even where the study used another organism, and not in the table's order.

Column: bmjdrc-2020-001638.nxml--Gene
Caption: results between selected SNPs, obesity indices and T2D risk are shown in online supplemental **table 2**  Interaction between selected SNPs and BMI levels on T2D riskOR†CDKN2A/CDKN2BCENTD2KCNQ1SLC30A8TP53INP1VEGFA
Genes (5): TP53INP1, KCNQ1, ARAP1, VEGFA, SLC30A8
